Paper: PMC9569343
Source: Rummagene, which extracts columns of genes from supplementary tables. Genes are given as human symbols even where the study used another organism, and not in the table's order.

Column: 41419_2022_Article_5318.nxml--Target
Caption: ActinAMBRA1c-mycCASP-3CDH1CDH2Cyclin D1FAK1LC3pFAK-Y397pSRC-Y416SNAI1SRCUbiquitin (Ub)VIM
Genes (9): VIM, PTK2, CDH2, CDH1, MAP1LC3A, SNAI1, CASP3, AMBRA1, SRC
